Paper: PMC11927749
Gene lists read by software from the paper's tables and supplementary files (Rummagene). Names were converted to human gene symbols, whatever the organism studied; row order is not kept.

Column: mmc1.pdf-2-Genes
Genes (7): CCL2, CCL3, CCL8, GAPDH, HNRNPC, IL18, IL6
